Paper: PMC13703521
Source: Rummagene, which extracts columns of genes from supplementary tables. Genes are given as human symbols even where the study used another organism, and not in the table's order.

Column: v1.xml-Table_1-Symbol
Genes (16): CAT, COL1A1, COL3A1, GAPDH, GPX1, GPX2, GPX3, GPX4, GPX5, GPX6, GPX7, GPX8, MMP1, SOD1, SOD2, SOD3
